Paper: PMC11274725
Source: Rummagene, which extracts columns of genes from supplementary tables. Genes are given as human symbols even where the study used another organism, and not in the table's order.

Column: biomedicines-12-01446.nxml-Table_1-Immune_Checkpoints
Genes (5): CD274 CD276 CTLA4 PDCD1LG2 VTCN1
